Paper: PMC9433379 (part 2 of 3)
Gene lists read by software from the paper's tables and supplementary files (Rummagene). Names were converted to human gene symbols, whatever the organism studied; row order is not kept.

Column: 41418_2022_970_MOESM4_ESM.xlsx-Sheet1-Unnamed_1
Caption: comparing the gene expression differences caused by knocking down NEAT1. As shown in Fig. **3**  Supplymentary Table 3
Genes (1820): TMBIM6 ECH1 ZNF140 P2RY11 CBFA2T2 CALCOCO2 VLDLR DXO TUSC1 BLOC1S3 POLR3E MAN2A1 C2CD2L TRIM35 PFKL RAD51D MST1 RXYLT1 RAPGEF1 ZNF776 SLC7A5 MFHAS1 LIAS LOC122513141 RPS6KA4 MAP3K11 BCL7C LRRC27 FAM204A POLDIP2 NNMT BCAS2 GTF2IRD1 ANKMY2 NOP56 KLF11 SLC38A7 EGR1 CDK6 MEX3C CLIP4 SPRY4 ZNF181 TIPARP CIZ1 ZIC2 EIF3G ATF1 FGF21 DESI2 GGCT CILP2 XBP1 LOXL2 MEX3D SLC35F6 PSAP ZNF746 INO80E ARHGEF2 AGFG1 GOLM2 CLIC4 MRPS18A COMMD10 NUFIP2 SLC41A1 SAMD12 GPATCH8 KIFC3 ZNF674 SLC66A1 EPAS1 FOXP4 PTPRU PPM1M ENTPD6 AMZ2 AMMECR1L PPP1R15B RBMX2 KLHL36 PKN1 FAM91A1 ZPR1 AGPAT5 DDIT3 CCDC78 ALKBH3 RXRA KIAA0232 BRMS1 DUSP6 STK35 PRR5L CHCHD6 ANKRD9 OSGIN1 DBN1 GTPBP6 CMSS1 LAMC3 N4BP2L2 TPBG KARS1 PIGH ERP29 TMEM43 TMEM209 FAHD1 ECPAS POGK SLC48A1 URI1 SLC25A36 FLOT1 DBP BRI3BP ALDH6A1 AAGAB ITGA3 PARD3B PCBP2 IL3RA LRPPRC PRSS16 ME1 LARP1 CCDC171 NFIX PARN KLF6 TFAP4 DGKZ RNF41 PARVA EXOSC8 IFT43 NUPR1 VPS37C HOXD9 BBS2 GPALPP1 BTF3 LRRC75B RTRAF TLCD2 GNPDA1 ACD ABL1 CHD1L FBXL16 EIF2S3 WASHC2C SERPINE1 INHBE PHF20L1 WDFY2 USF2 NVL MAPK15 PLD6 KIF1C RAB11FIP3 AMH NQO1 SMG5 USE1 BANP SLC31A1 SACK1A TMEM14B CSK HNRNPH1 DDHD1 ADO UNKL BICRAL ALDH2 PAXX VEGFA ZNF302 TMCO4 RHOD FYTTD1 THSD4 SCO1 KLHDC7B PHYH MTX3 PACS2 SLC1A4 SESN2 SH3D19 RFNG PXDC1 TARS1 ZCWPW1 FAM50A AGPAT3 ANKRD27 RPS3A TFDP2 AVPI1 TKT GOSR1 HERPUD1 MOCOS AMMECR1 EPB41 FAM168B MXRA7 ZC3H7B ABCA3 FZD1 STYX MAFG PACSIN3 AGAP1 GOLGA8B CST3 ZNF532 RRP1 ZBED3 PHKA1 ARB2A NIPSNAP2 DDX49 ARL6IP6 SEL1L PPCS YIF1A UTP14A TRIB3 HPF1 KCTD5 GPC1 PDCD11 BEND6 TXNIP INCA1 BCL2L11 MARK3 DUSP7 FAM86B1 BCL7A TRIM41 WRN OTUD3 RELA ZDHHC8 TP53I13 TBL1X TRIM68 EDF1 RBM18 NALCN FERMT1 RAB3GAP1 FZD6 GOLGA5 MRS2 RAB3IL1 NUAK2 TP53 MAP2K5 PRMT3 RUSF1 PCM1 BAP1 ELK1 DNAL4 NUDCD3 TNRC18 SLC25A38 MEAF6 FAM120A SLC25A51 UHRF1 NPM1 TAF9 MIX23 REPS1 PEPD SLC25A37 OSTM1 LMNB2 ANO2 TANGO2 GCC1 HIRA E2F4 SPHK2 LARP6 ZCCHC8 RHBDD2 QNG1 F3 CHKA CLDN15 CERK LSM12 PABPC1 MTX2 ZNF764 ADCK2 SLC6A9 UFM1 CDCA7 YTHDF1 FAAH BET1 FTH1 GART GDF15 ATP6V1G1 FICD TCF12 HTRA3 DNAJB4 TNFSF12 ODAD2 CTPS2 PUS7 MAP3K2 C17orf75 DDX31 NQO2 MAL2 CFAP263 TSPAN3 PIR TRIM14 AASDHPPT ZNF496 EMD NSMF NCOA5 SART1 HSPA1B PAIP1 TIMP4 EIF4EBP1 ARL4D ENTR1 NAAA MSRB3 DESI1 BRD4 PRELID3A FBXW4 MAPK12 KRABD3 RIMS4 ASNS VPS72 PTBP1 TFE3 NAA30 DHX34 NCOA7 ICE2 SLC16A13 SERPINE2 MASP1 ZNF296 RIOX2 RPL22 ZNF862 TTC19 RPS12 JAG1 SLC39A6 HLCS LTO1 OGFOD1 MIB2 ERFE SENP6 EXOSC6 STX10 ZNF770 PGLS DGKQ HMOX1 PXK CCDC25 CIBAR1 NPR3 COX7A2L VPS41 GOLGA8A AARS1 PA2G4 RNF166 ABHD4 EN2 NOLC1 RTCA ULK1 UBE2I FECH SNED1 PNMA1 ATF3 USP20 PRKAR1B CSNK1A1 DDX21 SERP1 WDR73 SLC7A11 BTBD2 TRIM44 EPGN ZBTB40 ALKBH4 RPL4 PCMTD2 TSC1 PLAC1 CCDC50 SERINC3 AVL9 PABPC4 PYURF BMP8B IGFBP4 WDR31 NPIPA1 TCEA2 GPX8 TAF12 LAMB1 ANKRD40 FAM177A1 CDV3 SAMD1 RPS18 KCNC4 MAD1L1 NPM3 DVL3 RAD23A EIF1AX ZBTB35 PRPF3 EIF3J KIDINS220 DENND1A TOP1MT ZHX2 LRRC47 SERPINH1 PSPH KRCC1 RSL24D1 AK4 PUM3 PABPC1L WHR1 AMPD3 TTC1 ZNF286A CLCC1 ACSF3 CES2 GNG11 TRIM11 NRCAM SHANK3 GGN TMEM184A IFT52 SERTAD2 CLN8 ZNF37A P4HTM PSMF1 GUCY1A2 ZNF623 MEGF6 ELK4 QSOX1 BRPF3 NUBPL PLRG1 TSC2 INVS RPIA PRELID3B POU6F1 LTAP1 RAB11FIP5 FBXO4 RPL19 PM20D2 TIMM50 NIFK EMC10 SEC11C UTP11 GCLC PIP5K1B PPP6R1 TMEM14C STK40 EP400 RGS20 RBAK MGAT4B MECR RTL6 TXNL4B MRPS2 CCDC112 ZNF512B PYGB IMPA2 ASPNAT TRIM2 MEGF8 ABLIM1 SECTM1 MYH9 ELMO2 HOXD8 ARL13B TLN2 OTUD7A BCAS3 SLC26A11 NUP210 ZDHHC11 PIM1 IDS HSF1 UGGT2 SH3PXD2B G6PD ANAPC16 CITED2 DOP1B SLC35E2B SOCS7 RSAD2 EXOC2 CANX NMNAT3 MYOF NSMCE3 ZC3HAV1 GRIPAP1 HMX3 ZMYND11 PPP1R26 IARS1 LAGE3 RHBDL1 DDX17 ATP13A2 PLEKHG4 PLXNA1 EPRS1 ADCY3 TFEB GABBR1 MT2A KMT5A HYAL3 BIVM MCM2 NMRK1 MAF1 ZNF497 CARD9 CADM4 AK3 DNASE2 EEF1A1 PDK1 WDR45B HSPA13 ZNF592 RING1 RHBDF2 RNF6 TRMT1 RNH1 FBXO41 THAP5 ATIC NAT10 NEBL SLC43A1 VTI1B APOL6 SEC61A1 PRDX5 ABT1 CYP39A1 CAMKK2 FOSB SENP5 HSPA8 OGT IPO5 VAMP2 SMAD4 PSME3 EFL1 NUP98 HES6 FLAD1 INSR NUDT19 VPS28 TMOD2 CEBPB CEP164 FRA10AC1 SPTBN2 FOXL2NB ZNF624 TMX3 CCDC93 AUP1 RALY INPP5E CDC42EP1 NUDC RABL2B SMARCA2 THAP4 AP2B1 ZNF3 SUMF2 SLC16A5 PRDM4 LAP3 STARD3 RIOK3 IFT38 DCLRE1A ORMDL1 TMEM38B ENTPD5 MRPS22 C15orf40 FBXL14 GSTO2 PAPPA ZNF800 CCNQ SEC22C ARHGEF17 PYGL AKR1C2 EVI5L DCUN1D5 SLC30A9 MCM3 N4BP1 ANKZF1 IL1B SLC22A15 NEURL4 PLIN4 RBCK1 SARM1 ZNF646 RPL10 DRAP1 VAT1 LMO4 TNPO1 CIRBP ZNF48 SVIP TMEM192 HECTD1 PPP1R14B ANXA3 PRX CLCN5 ZNF622 ITPRIPL2 FAM193A SPG11 ERAP1 HIP1R MID1IP1 AIRIM HSPA9 CDKN1A AGO4 CRCP SMOC1 IFI35 CCL5 DGCR6L SNTB1 CPSF7 MRNIP BORCS7 ASB13 PRICKLE3 FKBP9 COLGALT2 MACIR CHURC1 GIGYF1 CCNJ MOCS3 TBCEL TRMT61A CCNY CASC3 RPL5 ZNF518A PITHD1 SVIL SDSL VHL KIAA0753 NT5M EAPP GFPT1 RPL22L1 RNF113A FIBP FHIP2A ADM2 SORCS2 TAF3 PAWR NOB1 CEP120 TTLL11 SNAPC5 TSEN15 SOWAHC ATP11B ATP5F1B WNT9A ARPIN UNC5B CRTC1 SIM2 ZFP90 TLCD4 FAF1 TMEM109 RPL13 AP1AR KLHL21 STMN3 RCN1 GPT2 AIDA PLD3 TEF RFX3 PKD1 PELI2 HYOU1 SLTM STX8 NECAB2 KLC2 NUP43 STRIP1 RPL36 ARIH2 ZNF664 ARPC5L ITPR3 AKIRIN2 ULK2 CGGBP1 CCDC91 RPL18A CCNL2 RABIF PQBP1 LOC102724428 NR1D2 GTF2IRD2B SMCR8 AHCYL2 YEATS4 TBC1D9B WDR45 DMD ZNF791 SYMPK CAMK2N2 JPH1 AP3D1 XPOT ENGASE NMNAT1 ALDH5A1 NPL GTPBP10 EVC RRP12 C12orf76 ATP6AP2 IDNK SLC1A5 GADD45A DUSP5 SMAD7 OGA PITPNA TMEM267 ZNF768 PMAIP1 CLDN1 IQCB1 NARS1 WDR43 RPLP0 ARG2 SMIM13 RNPS1 TRA2B ALKBH5 HHAT DENND11 PHF2 NSD1 MTDH COG5 ZSCAN29 PHLDA1 RNF10 PCNX2 ZMYND15 FAM219B DFFA ESYT2 SLC25A25 NDOR1 ZCCHC2 NDUFAF2 TOR3A PTPN11 ZNF419 TRPM4 JMY PPIF ANKRD11 PHF5A MAX TSG101 ZP3 FAM120AOS TNFRSF21 NKX3-1 THG1L RECQL5 RAD17 TBC1D14 BMP6 STK39 TTLL1 VSIG10L2 USP47 VEZF1 GPR153 PRAG1 SUPV3L1 PYCR2 VPS33A TXLNA TBC1D2B SGSM2 OXCT1 PLK3 EFNB1 SLC39A14 KLHL24 ZFTRAF1 SMG1 NDEL1 MTIF2 ECM2 SRM CTH RASIP1 MYO5A BLTP3A ADAMTS13 PFDN2 SNX19 DCAKD ACTR3 IL1A IFRD1 SPRED3 SOX12 LCMT1 KLHL42 SOS1 AGAP3 TCEA1 PHF8 HSD17B10 MYBBP1A SPATA20 POLR3C TRAF3 BAIAP2L1 GCLM UROS TENT2 PDCD5 SLC30A1 FOXJ2 RPS6KL1 PHYKPL RELB NBDY CSNK2A2 TSC22D1 PNO1 ZNF32 CPNE7 CPD KCTD15 NDUFV1 BPHL ARGLU1 RPL9 ITPA KRT7 KATNBL1 SH3GLB2 DUSP4 IMPDH2 TRAPPC6A CGAS RPS19BP1 ZNF251 SARS1 GTPBP2 DNAJC10 ZBTB41 ARHGEF7 ZNF358 WIPF1 TOB2 SLC12A7 CDC42BPA CPE SACK1G MGAT4A IRAK1BP1 MCM6 TXNDC12 E2F1 PLEKHM2 MYO9A PRMT6 IFT54 MYO5B CYCS MON1B LAMP2 TIPIN CRY2 EIF5A2 MLXIPL MCUR1 ZBTB21 RNF14 EZR KEAP1 TPRA1 CXCL2 XPNPEP3 AIF1L KIFC2 USP40 UNC119B SSNA1 COMT BSG ANKRD42 HTRA1 PPP1R3E IER5 LYAR SKI NCS1 RND3 NUMBL GTF2H1 ZNF333 NEO1 DDR2 MAN2A2 HCN4 RIOK2 FAM174A ZFP62 PIGX EIF3C JUN ETV4 THAP3 DNAJC19 ZNG1E MCRIP1 SH2B3 MUS81 GAA NGRN RPS2 KLHL26 CUL9 NDUFS4 ZNF783 ASPH SFSWAP HR MCF2L2 LSM14B DHX36 SF1 RBBP4 RPS13 SATB2 RRP1B PPM1E SNPH NOTCH2 PSKH1 APC2 RILPL1 DCTN4 ZXDC OBSCN TBC1D5 RNASEH1 RC3H2 CMTM4 ATF6 MAFF GDAP1 ZFR ZFAND1 KDM6B CEND1 ZNF420 EZH1 TICAM1 TRIM8 MEGF9 MCIDAS TCHP ADAM17 PACC1 PARP3 LZTS3 MIF4GD STK24 ULBP1 FAM13B SH2D4A TCAF1 GNPDA2 CREG1 VPS4A PIP4K2B GOSR2 YPEL5 SNRPC DIS3L SGPL1 LPGAT1 MRPL24 EPHA10 LHX4 NIPAL2 HAP1 PRNP DCAF4 LEMD2 TUG1 CRELD1 PHPT1 MORC4 GABPB2 DVL1 GTF2H3 NPRL3 GKAP1 HSPA1L CSRNP2 PNPLA4 ATXN7L3B FGD1 NR1H2 PEMT NCKAP5L MRPL1 GPANK1 SH3KBP1 TXNRD1 CCN1 PITPNM3 LYRM1 CPSF6 ASPHD1 ERCC4 NT5C2 C19orf12 BCAT1 TMEM9 KMT2D VTN OPTN PPFIA1 MVB12B CFAP97 BLVRB UBXN1 ZNF275 RALGAPA1 PHGDH CNIH1 TMEM134 HLTF SEC31B DUSP1 ASS1 AKIRIN1 TIMM44 LRIG1 BCL2L2 PPP4R3B MARS1 TIMM9 AKT1 MTHFD2 STIM1 BCL2 ALKBH8 CNDP2 DLX1 SQSTM1 IFIT2 SMOX ZNF621 SHMT2 STX4 AEN PRKX RPL14 MORN4 THOC1 MZT2A LTB4R FOXL2 PYROXD1 HRK TNFSF4 SPSB1 TSSK6 COG8 SLC7A1 AFDN SH3YL1 BOD1 CREBZF MRPL3 EIF3A KHNYN FLRT1 DGAT2 TRIM36 HNRNPH3 CTSL VIPAS39 SLC13A4 IMPACT PIP5KL1 IFRD2 MED23 ZNF248 TSR3 CLYBL RPLP1 TBC1D19 POLR1D ABCC3 ABCC2 NTN4 ENOSF1 MTMR12 NEK4 TSKU AP5B1 ARMC5 IQCE SLC34A3 NCK2 IRS1 RPAP2 ZFAND3 SRF LZTFL1 NCR3LG1 MCFD2 NIP7 USP11 MT1E GRHPR ZNF500 SLC3A2 DTNBP1 NADK DHRS7 USP36 CASD1 ACP6 MGST1 CFAP36 WASHC2A LSM10 PPP1R15A LSM14A ADGRG1 PAQR4 AHRR WWC3 RFXANK WDR3 ASAP3 SRPRA ATXN2L NHP2 SLC38A1 ASCC2 CLASP2 POLE4 CTIF MTSS2 RBM38 VPS26B SPINDOC RBM22 ATF4 CELSR3 RPL27A RAB12 LARP1B TSPOAP1 TBC1D24 HEMK1 TTC13 CARS1 C8orf33 BEX2 NACA SIN3B RASA1 FUT1 DDRGK1 NDUFB7 TKFC CCDC59 NDUFA13 TOM1L1 ETS2 METRN DCP1A PLGRKT SEZ6L2 MECP2 SIK1 GOLGA7 MED10 PID1 BRF1 SBF1 DDX27 EOLA2 UBXN2B GLRX3 FAM149B1 PHLDA3 PLEKHA1 LMNTD2 LMLN CXCL16 STX16 PATZ1 MC1R IQSEC1 ZNF195 OFD1 FAM171A1 GIT1 CPNE3 TPD52L2 ATP5F1D SOCS2 ORC5 CBS PRMT2IP ELP5 SIX2 EIF6 IDH1 STRADB MLST8 C9orf72 PARD3 CSF2RA ZNF629 NUCB1 TMEM116 CTTN PPARA GADD45B PLCD3 LONP1 FNBP4 TPT1 TFRC BTF3L4 CHMP1B ZBED4 STC2 CCDC88C PARP6 PTER KMT2B ING5 POR NABP2 CBLL1 TERF2IP GARS1 PMVK BET1L AGA HKDC1 BBLN RNF135 CTU2 PRCC ZFYVE9 GLRX2 EIF2S2 BRD3 UNC13A FHL1 GNL3L FAM220A PPARD LDLRAD3 COX11 USP1 FNBP1 SINHCAF SOCS3 PEA15 ACTR3B GNG13 CDC34 CRYL1 ZNF354A RPP25 ZNF260 IL6 ZNF322 SPECC1L DYNC1LI1 SET NCBP2 ALDH3A1 DDIT4 TGFBR3L SRA1 EIF2AK4 DNAJB9 GUSB KNDC1 TMEM268 EXO1 IRAK1 KLHL35 SLC9D1 FBRS ZNF282 SIKE1 PER1 ODC1 ZFP36L1 KRT16 SLC47A1 TOMM20 GPAA1 TIAL1 AXIN1 SIGMAR1 WARS1 MARS2 LAMB3 ZNF74 CAT GHITM COPB1 POFUT1 PYCR1 MFF RHOBTB3 PLEKHA8 ZNF84 METTL5 AMOTL2 GFOD1 SDCBP2 USP19 FKTN ARL2 ARK2C USP25 DYM FADS3 SCAMP3 INTS15 ZFP14 BEND3 KDM7A LARS1 MAMDC4 DCUN1D2 OSBPL6 C11orf68 TMEM115 RCBTB1 PIGT OLA1 ZNF81 AP3B2 KLHDC4 CCDC174 TMEM167B SURF1 PRSS56 RPF2 TNK2 HINT3 CCND1 DNAJB1 VTI1A ZNF839 SERPINI1 QTRT1 ZNF263 MAN2B2 UNG NSA2 CRKL RPL28 ENOPH1 GTF2E1 FBXO30 TGDS ZNF391 PTPN9 COL15A1 ENC1 FKRP GSR ANKS6 TRIM4 TGOLN2 GID4 CACNA1D SPIRE1 RNF170 FTL TAF7 RPS27 EEF2 TXNL1 TIMMDC1 TTC7B EPC2 IKBKG CDK4 ANAPC13 TNFRSF25 ARMC10 DCTD LRRK1 LTBP4 MTURN ZNF749 ALDH3A2 MNT PRKACB JADE3 TMEM250 YWHAG SCN3B ABHD14B IGHMBP2 TBCC COQ5 ZNF398 IFT140 ZNF134 STAT1 IFT57 NME6 ARHGAP26 IRF2BP1 ZNG1A USP28 DGCR2 AKAP7 CEBPG KCNJ2 ETV5 CYP27B1 COQ4 GTF3C3 ZNHIT6 MIMS2 PKIG TRIM16 FHDC1 OPLAH RP9 ZZZ3 GBP5 PAQR6 SRSF8 EPHB4 FOSL1 ABCE1 ZNF566 NSMAF PER2 SNX18 RNF146 TRIM26 ZNF146 POGLUT3 KIF21B ZNF594 DENR IDUA PLCG2 CAMSAP1 NAP1L1 THBS1 GOLT1B RNF185 TRIM25 NOSIP GATAD1 SYF2 CRLS1 IGF2R CDC37 DNPEP WDR13 AATF MRC2 RABGGTB RRS1 PSAT1 FBXO31 MIOX WIZ ZKSCAN8 VAMP4 HDDC3 TESK1 THYN1 GYG1 SRR PRKCSH PATL1 TBC1D16 ZCCHC7 PSTK TSC22D3 VRK2 MKKS SLC23A2 GRPEL2 AJM1 UBE2J1 MPP3 R3HDM2 ZNF605 FAM167A PDCD7 RAB6A CDKL1 CLCN4 RAB7B TAFAZZIN PRKAR2A KLF4 RPL6 PCBD2 SEL1L3 AP3M2 CBX4 HAX1 PUS1 ZNF12 CXXC1 NUCLEOLIN TXLNG HGS CC2D1A SPIN3 TBC1D20 PEAR1 TET3 JDP2 IRGQ PRPF19 INPP4A PROSER2 ZNF655 BTRC DUS1L MYC CROCC R3HDM4 CCN2 ARHGEF4 TMEM79 MTHFD1L TMEM254 PTPRM DLG1 NDUFAF6 LRRC8D CZIB KIRREL1 BRD1 CAPN7 TJAP1 FRY MB DUS4L ZC3H8 RRAS2 RIN1 BBC3 POLB RCN2 TIMM10B FNDC10 ENDOV PXDN TSR1 RPP14 TOMM34 MEF2D MRPS16 NIBAN1 FBXO22 CASP4 RPS7 SYNCRIP ZNF239 MAPK6 ZC3HAV1L CSNK2A1 LYRM4 NLRP1 ZFP30 ESPN ECE1 SSH1 TLX3 ACBD6 SNAPC2 CCAR1 CLBA1 KRT17 SLC2A3 AJUBA MAPKAP1 HPS1 CPNE1 TUBE1 NOTCH1 C5 MBLAC2 AMIGO2 ALDH18A1 KCMF1 NOL7 DKC1 RHBDD1 PROSER1 SNRNP48 RNF187 RPL32 RNASEH2B CSF1 NFE2L1 TOP3A OGFRL1 LENG8 ITPRIP QRICH2 AZI2 EOGT EPHX1 RPS6 KIF7 NAMPT ODR4 DNAJA4 CDCA7L CEP250 ENOX1 KLF10 DNAJA2 SLC16A8 ZNF268 DERL1 CEP20 JOSD1 SYDE2 NBPF1 NFYA KYAT3 LZIC NCF2 LHPP SLC25A22 MBD3 MX1 DPP7 NMI FYN NKAPD1 UGDH GOLGA1 ZNF189 CSTA SMKR1 XRRA1 ABCC1 CEACAM19 IL15RA SAP30L TMEM198 GRB10 TMEM168 ZNF24 CAPRIN2 CLPX SH3BP2 EAF1 PITX1 SEC63 ISL2 CRAMP1 NUP58 ZNF202 PLAGL2 NDUFS8 ZNF598 EIF1 LYSMD4 TCTN1 MAML1 ERRFI1 AKTIP MRAS TNFRSF10D ZNF777 SETD7 EID3 OS9 YJEFN3 CFD RSL1D1 INPP5B AKIP1 YARS1 ETV2 PCBD1 FKBP10 TMEM33 CHAC1 CDH2 PCK2 GLT8D2 FYRD1 SEPHS2 KDM4A PALD1 PPP1R3C CDC16 MIA2 CCNB1IP1 FBXO25 RPL12 RABEPK XPO5

Column: 41418_2022_970_MOESM4_ESM.xlsx-Sheet1-Unnamed_7
Caption: comparing the gene expression differences caused by knocking down NEAT1. As shown in Fig. **3**  Supplymentary Table 3
Genes (1915): SDHA LIPH IDI1 SMC2 MARCKS CREB3 SAR1A CRYZ PTCD3 PIMREG ARCN1 PTEN TMEM164 ANLN BMP2 H6PD MCAM TIMP2 ARHGEF12 VOPP1 TRIM31 MSN GABRQ PRKACA TNPO2 NDUFA8 TMEM263 CBX5 MAPK3 CDC50A LPCAT4 TGFBR2 NSUN2 PHF23 POP1 NRP1 ECM1 CEP70 VCP PRKAA2 YWHAE GBP1 CHST11 BTBD3 CDC42EP4 RAB30 VDAC3 TRIM69 SOCS5 SACK1B DMAC2 AP1M2 SLIRP SMARCA5 ART1 CARD6 MAB21L3 RAB21 PRSS8 SKIC2 CYP26B1 CCT3 RAPH1 CENPW ARHGEF3 TBC1D8B STAT5B NFAT5 ARHGEF39 TNS1 NAPRT RCC1L ANO10 H2BC9 BTN3A1 SOX15 MPHOSPH8 EMP1 ROCK2 ELOVL5 NDUFS1 PLP2 JPT1 PHTF1 SLC12A3 RRAS MRPS14 RTTN APOL2 UBA3 ENSA GAS2L3 RPL38 PABIR2 ZYX EPG5 KDM2A EARS2 USP4 FAM120C CLPB DYNLL1 OPN3 EML3 MPHOSPH9 VMP1 SPDL1 SUCLA2 SEC24A CDH3 BNC2 ZFX PTPRE OAS3 TFAP2A ITGB5 AKAP12 PAM FRMD4B STARD8 MYO18A FBXO9 RACGAP1 SFXN1 KIF22 TSPAN13 SLC2A4 TTF2 ANXA8L1 PSMB1 MELK MED14 POP5 PTMS COL3A1 MYO16 NCAPG2 PTBP2 SLC44A2 C4BPB GABRE CCNA2 CCL2 NLGN2 PSMD2 NELFCD FNDC3B CACNA1E LANCL1 MYLK ATR NCAPD2 TOP1 CCNG1 SKA2 ASPM SYNJ1 VIRMA CSRNP1 H2AC11 RAD51AP1 OLFML2A DMXL1 CCDC14 ARAP1 RAB26 PLS3 NCOA3 PRKCH ZWILCH ACP3 SPON2 CKAP2 COL4A5 C1orf226 ALDH1B1 TRIM21 LAPTM4B GDA NUB1 GPD1L MCM10 DDX41 DGKH MRPL14 BBX RELCH TUT4 FADS2 MVP ZSCAN5A DDX23 MBNL3 UBE2C NDC80 PRR11 RAE1 MMAA TCEAL8 GNE HMOX2 BPTF DKK1 TYRO3 BICC1 TCEAL9 CD44 SELENBP1 STT3B DAG1 MAP2K3 RAB8B DUSP16 RRM1 IQGAP3 SLC2A5 ITPK1 NXF3 UQCRB LITAF PCSK9 LSM3 CBX3 TACC3 SF3B1 GMPPB ROBO1 DSG2 HNRNPA3 SEMA7A DDX1 PHF19 CYP11A1 S100A16 NXNL2 AFG2A BCL2L15 USP2 H1-5 BIRC5 TMEM120A LAMA3 FAABTP TRAF7 CAP2 VPS25 ACTR8 MDN1 CREB3L2 RAB1B CYSTM1 FAM107B PTPN6 MYBL2 MPZL2 SLC1A3 P3H2 BTN2A1 AKR1B1 RDH11 PPIA COL12A1 HSP90AA1 MEOX1 EHBP1L1 CNN3 H2AZ2 MS4A7 NMT1 MED15 C19orf53 PEG10 LRBA SPC25 KREMEN1 CENPX MICA RARRES1 VAMP8 LYPD3 KIAA0930 S100A11 LYPD6 GDF11 IL7R ADAM10 QPRT TDG CFL1 HDAC5 GMPR2 CPS1 RSRC2 AHNAK2 AQP3 TTK ARRB2 MARCKSL1 H4C8 PRDX1 SLC35B4 ELOVL2 B4GAT1 CNNM2 PARP2 KDM5B MPP7 QRICH1 COL17A1 PSMD5 TPST1 CSPG4 CASP9 AP1G1 H2BC5 TMPO STS NUP160 SNRPD3 EXOC3L4 ABCB1 TBC1D1 TMEM41B CCDC34 KIF20B PIAS1 SEC24D MST1R TUBA1B F2R CTC1 ASB9 BDKRB2 MBTD1 TCF19 GPR137C TNRC6B TUBGCP6 NDRG2 RLF BCKDK NEMP1 ARNT2 LMO7 ACTB FBXO33 NFATC3 CYP27C1 GALNT11 SEM1 PHLDB2 POLR2H TICRR RAB8A PARP8 F11R DIAPH3 CTNNAL1 HERC1 PSMD1 FASN RGS3 ABCB7 SOX13 TSC22D2 TUBB ZNF326 TOMM40L ARL4A VEZT SREBF1 SLC52A3 C1GALT1C1 STAT3 UBA1 SELENOP MINDY3 TC2N LXN CYP26A1 UQCR10 CAP1 VIPR2 ARHGAP11A FANCA TNS4 SFPQ ARNT SIDT2 KCTD3 GDI2 CD151 PLCXD3 PLPP1 CALB2 FPGT CSRP2 CUTC FRRS1 ACP2 B3GNT2 DHCR7 DDX6 BRD8 ETNPPL MAP3K8 ADAMTSL5 FAM168A DHCR24 S100A3 EIF4G1 EIF3D KMT2E STARD4 CDIP1 RASSF5 NUP188 GOLGB1 SUGT1 AFAP1 SYT7 SLC41A3 C9orf152 RB1 RPAP1 HNRNPA1 GREB1L PAICS RP2 PRRC2C TUBA4A CEP44 KIAA1217 CENPQ TAOK3 PSMB7 SYNE2 TENT5A TK1 SHCBP1 SNX25 FAM81A SQLE AP2M1 ATP2B4 SFN RFC3 CDK18 FKBP2 PPP4R1 CIAO2A EDAR B4GALT1 DTYMK NCEH1 ADD1 OBSL1 SERPINB6 TM7SF2 MRPL27 IKBKE CBR1 DIP2B S100A6 SYNPO SIPA1 CD55 M6PR PTGS1 CHRD ALAS1 MMACHC RAPGEF3 SRGAP2 ZSWIM6 CHMP7 ASXL1 CCNF TMEM97 SACK1D TSPAN6 SLC6A12 C1orf116 TENM3 HOXA11 ZNF703 MKLN1 EBP NPC1 KCNK3 SLC29A1 SLC7A8 STK17B HOXA10 HSPA4 CLIC1 FBXO3 KCND1 NIBAN2 KNSTRN CDCA5 CUL4B ELL2 ELOVL1 TUBB4A PDHA1 TMT1A TBC1D15 CCDC163 CALM3 FUNDC1 PDXDC1 UVRAG CAMK2G HES2 MT-ND3 CFL2 ITM2B ST3GAL4 SEC24B TLE3 APEX2 PARPBP NCOA4 RIMKLB TRIM5 MCTP1 EFCAB14 STAU1 SEMA4B TMBIM1 EREG TMEM138 RPS27L CCDC80 EIF4E H3C2 MLEC GPRC5B GBP3 STRA6 ORMDL2 RBM12 MOV10 XPO6 ALYREF CD46 MLH1 RBM27 TXNDC11 KCNN4 SMTN ADGRE1 HECTD3 SNRPF SAP130 QPCTL AAK1 RAB31 SLC16A7 H3C8 BIRC6 MITF MUC16 NEK2 MSL1 WBP11 RABGAP1L ASZ1 CHD8 PPP2R2A CIAPIN1 FTO NIF3L1 BZW2 SHROOM3 UCP2 RBM14 TTLL5 CNTRL ARHGAP29 KAT7 LDHD PON2 TINCR LGALS1 NCAPH TMA16 RANBP3L FABP3 DYNC2H1 NREP CD83 RXFP1 WSB1 CPEB4 C1QTNF6 SSR2 KIF15 MAD2L1 MYADM NAA40 PPP1R10 SMC4 PLAC8 NPR1 IMPA1 ITGA1 FRK FERRY3 SUOX CALR SERTAD4 HIP1 MRPS18C PTGES3 APEH MIER1 CROT ABCC4 ITSN1 CENPI THOC5 CHMP2B C11orf86 PSMD3 CD109 SRSF9 NDE1 RABGGTA CACYBP SAMD8 PIF1 VAV3 P4HA2 BLM ZNF519 ERAL1 NFYC PPARGC1A PARP4 BPIFA2 SRSF2 SELENOI OAS1 PALLD MRPL32 VSIR TXNDC9 CEP295 SOAT1 PLS1 TSPAN14 TNS3 FZR1 FLOT2 KIF18A PHKB STC1 SLC5A3 PZP CDC27 MDC1 PHEX RNF145 TRMT2B FBXO2 RAB7A INTS3 ZC3H4 ACSS2 ZMYM3 RNF11 ABRACL RIF1 SEC14L1 RAB5B WNT7B TSPAN1 MLX TNFSF10 HSD17B7 NEU1 MYCL KIFBP PSMB5 IQGAP1 KRT15 SVEP1 CDH16 EMP2 ATP1B3 ATP6V1A TRAPPC4 KIF4A SNAPC3 ECT2 E2F7 STAC2 SCARA5 PSMA5 THRA THEM6 SNRPB RFC5 TMTC2 DHX15 MYO7A SLF1 DHFR AIP NES OSR2 CLSTN3 SRBD1 RAB27B CRIPT STIP1 CCNB1 ARHGAP5 NPTX1 STOM PRXL2A WWP1 CD276 ASF1B GSPT1 FOXM1 STAT6 NRXN3 LOX RAB1A MILR1 ANKRD50 PERP NUF2 DDX46 HIBADH PRKDC STIL LACTB JRK MARCOL RAC1 DHRS3 ZC3HC1 BLTP2 PLCB3 FANCI CEMIP LRRC42 SMPD4 PEX2 CDCA3 H1-0 HNRNPA2B1 MAPK1IP1L CXADR UQCRH ATG3 MYO7B HPGD MUC13 ANKRD36 LMBRD1 ZHX3 GATB NCAPD3 IDH2 LRP8 RAD1 GNB2 ATAD2 MATN2 PDE9A ACTG1 C1R TTC39C GPR37 MTUS2 OAZ1 PKN2 ZYG11A IFNGR1 RRM2 PLA2G4A AMOTL1 SPECC1 FBN2 STEAP4 TDP1 TENT5C PPM1H SMARCD1 RNF182 H4C14 TMEM107 GRK5 RHBDF1 HSPB8 PDE8B BUB1 FGD6 PALMD PSMB6 RAB11A SLC2A6 C4BPA HOXA13 E2F8 LEPROT CAV2 EXOC5 ELOA KPNA2 VWA7 GATAD2B SLC35B2 HASPIN ATP1B1 MKI67 SRGAP3 PDIA5 NEK6 NAV2 CYP3A5 TPX2 SRGN OLFML2B SEC62 GPCPD1 MAP2K6 PLAUR PTBP3 NR2F1 TPR PAPSS2 ACLY YOD1 DENND4A CEP76 EIF5B ERAP2 MBOAT2 AHNAK TUBGCP5 PTPN2 TMEM14A PDCD4 RCCD1 KRT19 MTUS1 TFAP2C OLFML1 ANKFY1 IFI44 KDM1A FRMD3 KDELR3 LMTK2 H1-4 CALD1 GIPR FER EED KRT8 TMT1B ALDOC ADGRE5 NPY4R2 DENND3 KIF18B PPA1 POLR2A FUNDC2 ANKRD17 CEP72 FOXRED1 TMF1 KDELR2 PIK3R3 DCN GABARAPL1 CA5B GLUL HSPB1 EIF2B3 TOR1AIP1 DRAM1 ATF5 CCT7 TAPBP KRT18 MDFIC GRIP2 AP4B1 RTN4IP1 NOL11 NSF FDPS STARD13 DDHD2 CTNND1 CSGALNACT1 ITGB8 RTKN2 OSBPL10 APEX1 SCPEP1 MAT2B CD24 CDC20 SLC35C1 CLMP GDPD3 ARHGDIB GCNT2 ST14 XPO1 SLC38A5 CCNB2 CAST FGFBP1 RGL1 GLA ARHGAP28 SERPINA1 LRP1 MYCBP2 ZNF407 MGLL FAM111A RBMS2 SLC43A2 TP53I11 EPHB2 ELOVL6 CDA YY1AP1 MYDGF CDCA2 TLE2 TEX2 AFF1 APC HMGN5 LFNG BARD1 CASTOR2 FANCG PTPN12 ASIC1 TMEM45B CAV1 TROAP NUP37 FAM13A USP39 MYORG CILK1 DDB2 MYO1E BBS10 TSPAN15 ALDH9A1 AGPS COPS6 NUP85 SELENOW DAGLB ARL6IP1 PLEKHA2 WNT5A PPHLN1 DEPDC1B TMSB4X FBXO43 MYO10 DST NDUFS5 AOX1 KIF13A PRMT5 MLLT3 GIPC3 CSTF1 DOCK11 PPT1 DSTN RNF26 GEMIN4 GBF1 IWS1 MACROH2A1 NBL1 HDAC6 BZW1 AURKA CHRNA4 ITGA5 ZNF462 ADAR DNAJC5 S100A4 RAD21 GRAMD2B POLG DUSP9 ESCO2 ITGAE PLK2 RASSF8 ARPC5 ESPL1 PDZK1IP1 RNF4 EEFSEC MRRF LRG1 CDH5 ABHD12 FBXL2 H1-2 KNL1 PLD1 URGCP NRG4 BOD1L1 SKAP2 YWHAH DHX9 CYP2S1 H3C10 IGFBP6 AGFG2 BRIP1 FSTL1 SGO2 SFMBT2 SNTB2 ADAM9 PTMA ACOX1 POLQ NSUN6 COBLL1 C2CD3 ANP32E DLG3 STXBP1 TTC7A RPA3 RAB42 GNAI2 ADAM21 ACTR6 PRIM2 DAB2 APOBEC3C KIF3C MBOAT1 CAPN2 SNRNP25 SLC16A6 PICALM DCAF6 RHOV HYAL1 ROCK1 CEP192 SLITRK5 ATP11A CISD2 CAPZA1 PGAM1 VDAC1 PROM2 EOLA1 ACYP1 NUDT15 PPP1CC GCN1 NABP1 TGFB1 PDLIM5 CS NUP88 HPS3 IREB2 SCAF11 MICB KIF23 LPIN2 PRKCI PBK CCT8 CENPF TRIP13 SPOCD1 TGFBR3 ANAPC5 GTF2I PPP2CA VPS13C FGFR4 NAPG MUC5AC PPT2 SCNN1A SDCBP OSTF1 HSP90B1 CSE1L IFT122 KIF13B NPEPPS RERG GRAMD1B REPS2 SMAD2 NDFIP2 CYB5R1 DBI BLVRA ITGA6 ACAT2 PLLP SKP1 CASP8 G2E3 PRMT7 SMAD3 AQP6 EGLN3 ERGIC2 NSL1 PSMD14 CP RBPJ SPAG4 ETV1 WFDC1 PTPRH OTULINL TMEM248 RHEB PANK2 MAPRE2 KMT2C DDX11 HP1BP3 PRAME ATP7A CPT2 C5orf34 GALNT6 GM2A CXCR4 NET1 SLC27A1 RFWD3 FBXL5 GALNT2 MBD2 C1S FANCD2 PFKM PSMC3 NPAS2 PCYT2 SSH3 ATP5MG DLGAP5 HMGCS1 C18orf54 FANCM MRPL33 RGS2 DYSF KLRG1 NSDHL ZFYVE16 MSRB1 RFX5 NFX1 PRSS23 MINDY1 SEC23A CTTNBP2 H4C9 MYL12A OST4 PLCXD2 SEC31A DOCK8 DDAH2 ANKRD28 SAT1 TOM1L2 DEPDC1 TRIP6 MGME1 NFIB CASP6 SPAG5 PREP PDIA4 NDUFB3 UBE4B MAN1A1 ERCC6L KIF24 SERINC2 TMSB10 GNAI1 TSPAN8 ALDH1A3 CCNG2 WDR44 LIMA1 TRAPPC1 BAG2 ST7 TANGO6 DCAF1 ATRIP ZNRD2 TM4SF1 SLC6A6 SSH2 GSTCD SNRPG UTRN MKNK1 PRPS1 FADS1 PBX1 TECR HIF1A PAPOLA RAB32 PTTG1IP TMOD1 COASY IKBIP TBC1D23 SPTBN1 UNC13B UBR5 UBASH3B CLIC3 ATOSB ARID5B AKR1B10 HSD17B11 CCDC134 SHMT1 LPIN1 RBPMS DCP2 GRB7 ANK1 HRH1 PLAA PSMC2 SPINK5 HFE STARD10 NPNT TUBG1 SPRYD4 ELMO3 OR2B6 PLOD2 TIPE1 DTL SCD PRMT9 PPEF1 MSMO1 SNCG CHPF2 KCNK1 FAM20A SPACA6 PHLDB1 MPV17 EPB41L4A SORL1 ATXN10 SEMA3C NPTN ADGRG6 CDK1 GMDS MMRN2 BTN3A3 SLC39A8 ARL6IP5 SNRPD2 BUB1B CHML BIRC3 THOC2 PSCA JPT2 SERPINB5 PIM2 PCSK7 NHERF1 PPP6R3 DARS2 NDRG3 ACSL3 PARP9 TUBD1 PSMC6 SUN2 PLK1 EDNRB GINS1 MGST3 BTD GTF3C4 TBL1XR1 STOX2 REXO5 BCKDHB OGDH MAST4 PRELP CTSZ MRFAP1 ARRB1 TLCD1 TBXA2R SLC37A4 RNF122 HPSE VGLL3 ATP5MC3 MRTFA SLC25A1 MICU1 SDR16C5 TRAPPC3 H2AC6 PRDM1 CLSPN GLB1L PNP PSME4 EMP3 SWAP70 FIRRM ALG8 IL4R OSBPL3 SLC25A44 SPINT1 CENPM ALDH7A1 SPR LRRC20 EIF2AK1 SYNJ2BP UBR1 ERCC6 UBE2T FOXN1 PCDH7 PTTG1 YWHAQ SDC4 CIT MT-CO3 CIP2A TUBA1C COL5A2 IDH3A CAND1 NRGN S100A10 ACOT9 MANF DPYD TMEM45A JMJD1C NIPAL1 TNFSF9 NF1 HAUS8 PSMD12 NUP205 NXPE3 SQOR SRGAP1 DBF4B MPI SYNC SLC39A10 RNF24 PTGES PNRC2 DMXL2 FANCB BAK1 C3 PLK4 KIAA1143 PSRC1 TRIM32 POLR2C RHOG NEURL1B DDX24 C12orf75 GGT5 PROCR MVK DNMT3B GNPTAB COPS4 RPL41 PEAK1 SLC6A8 SLC8B1 SYTL2 MAPKBP1 TRIP12 ETAA1 GBP2 ANAPC15 CAMK1D DHX57 MAGI3 BUB3 PHF20 PGM2L1 GMPPA IFIT1 PDE3A PCDH10 HSD17B4 WRAP53 KDELR1 AKAP13 CTSV PSMG1 CLTC GJB5 HLA-DMA FEN1 STAT5A DAPK1 AURKB MRPL22 BORA DOCK4 HMGCR LMNB1 RYR2 PCF11 FPGS ATP1A1 IDH3G ETS1 PJA2 MYL9 IL18 TFB1M PPP2R2B LPCAT3 ARHGAP17 HSP90AB1 LLGL2 GTSE1 ERC1 SKA3 DIPK1A SOD1 RPP30 POLH MORF4L2 LUZP1 ADNP CEP55 SELENOT NFKBIA PDHX SAMD9 SLFN12 SUMO2 SLC26A6 SREBF2 CDKN3 CNTNAP1 SPG7 UBL5 NFYB SLC41A2 STMN1 ERI1 HNMT MYPN CENPA MAPK4 BAG6 SUMO3 CCDC68 CDC25B EFR3B ADD3 MPP2 OSBP2 SULT1A1 GALNT7 H2BC11 CRYBG2 MOB4 IL32 CMC2 S1PR3 SLC25A35 KIFC1 ZNF207 ANXA2 TSPAN11 SFR1 U2SURP HADHA CD59 FAT1 MIS18BP1 PIK3CA PTPRQ REEP3 MACF1 HROB HNRNPL UBAP2 ABHD17B REST TNFAIP2 PPP5C RAF1 SGO1 EGFR UQCC1 USP48 FAM114A1 HID1 CCT5 EHF CKS2 BHLHE40 EIF5 MINPP1 SLCO2B1 POLDIP3 RAB17 CHD3 UBE2L3 NUMB NBEAL1 PSMB3 GPSM2 MOV10L1 GLCE FRYL TNFAIP3 CDK14 MUC1 H2BC17 MYRF CDC25C CBL COG4 CRABP2 SLC39A7 TRERF1 PEBP1 SRI COL1A1 TRUB2 STING1 TUBB6 PLEKHH2 EFEMP1 CNPY4 CHAC2 RNFT2 METAP2 ALG10B PAPSS1 GNAI3 COPB2 B4GALT5 PRKCA MYO1B ERG28 NCAPG NEFH HLA-E CEMIP2 IFNAR1 RHBDL2 MUC3A TMEM37 SNX27 ACADM RHPN2 DDIAS DSCC1 SMARCA1 GOLIM4 TRMT112 KIF14 ATP11C CREG2 SPC24 NAGA KCNIP3 GATA2 CCT4 CRYBG1 WSB2 FOXRED2 PAK6 AOPEP RAB9A SPTSSA NUMA1 TMX1 TRNAU1AP ITGB3BP BTG1 TAGLN2 ZNF385A INTS13 RALB WDR41 MAD2L1BP HELLS NLK UBAP2L LDLR ARHGAP18 LGR4 PRCP GPR37L1 SON BTN3A2 GLP2R PDHB LYPLA2 USP24 RNF150 FDFT1 FSTL3 ACSL4 ATP8B3 TMOD3 ADIPOR2 OSBPL9 B3GNT3 ZNFX1 TIMP3 PKD1L2 INSIG1 LUM LCN2 KPNB1 TNFSF13 CRBN ASCC3 HMMR CCL26 RAD54L DSP HMGN3 PRKCD PSMD11 CNGB1 CCND3 H2BC21 FAM111B MCM8 SPINK13 ACO1 TNXB HYAL2 CORO1C DSN1 KCTD9 ESRP2 RCC1 MALT1 MECOM IPO9 ANXA8 EXOSC7 OLR1 TESMIN TMEM214 LRR1 ALCAM RCOR1 DEPDC7 FIGNL1 INHA KNTC1 SLC7A2 CHP1 GMNN UGP2 PGK1 NPLOC4 SLC30A3 MMS19 H3-3B HNF4A CHD6 RHOU GGH CCDC88A ALPP ZFC3H1 ELAPOR1 CNN2 KLHDC10 ORC3 RPS6KA1 CENPO JADE2 DGKA SYBU ZDHHC3 PDS5B PLXNA2 RALA MYL12B CD63 TUBB4B DSEL OAZ2 CCDC177 UIMC1 WASHC4 TMC5 BTG3 LSS PRRG1 MRPS21 SLCO3A1 KIF11 VWA5A GLMP HBP1 CASP7 INCENP CA9 DIAPH1 RPL36AL GDPD5 STRN3 SYT12 SRP68 TPM3 MVD MTCH1 PSMC1 USP9X TRIM29 VCL NRM ATF7IP DAAM1 PSMA3 CARMIL1 ACACA PTK2B FOXA1 APAF1 CDKN2C TPM1 PHIP PDIA6 OPN1SW PRDX3 PSMA4 PRKAA1 LIN9 ELF3 ADSS1 SGK1 RTF2 BRCA2 SERPINF2 PINK1 PSMB4 TDRKH CDCA8 ATP6V0A1 ANXA6 ATP2A2 KIF20A GGA2 CYB5B DDX39A ZWINT PLEKHA7 FKBP7 NCCRP1 USP12 RARG GPRC5A INTS8 MASTL FA2H NUP93 CDC123 ITPRID2 PKM GINS4 LDHA PDE4D TSN LRRFIP1 AP2A2 APOBEC3B EFNA1 TGM2 TOP2A EEIG2 ZNF641 MAP3K14 AKAP9 TRIM24 PXN TMEM60 GEN1 CPM NPY4R PALS1 NADK2 DENND5B RASA2 REEP6 PLCL2 EEF2K SSBP3 SCARA3 SLC7A6 PRKCB MCAT WDR4 BST2 PSPC1 HERC4 HJURP PDGFRB SCIN RC3H1 KIF2C DZIP3 PLIN3 NECAB3 COMMD9 PDZD2 COX17 NEXN MTMR2 CFH BAMBI KITLG PCID2 CD9 BTN2A2 PLA2R1 PHLPP1 PPME1 RDH10 ARAF RAN FBLN1 PSMD13 WNK1 H2AC13 GLCCI1 UAP1 FBN1 CCDC18 RASL11A ZNF488 F2RL1 CACNB3 LMNTD1 DIXDC1 NECTIN2 CMIP PSMB2 SNRNP40 TRAFD1 HDGF IRF2 KPNA7 ABCA5 CENPE TACC1 RBM26 GJB3 TMEM92 PPP1R9B KLHDC3
